Paper: PMC9092714
Source: Rummagene, which extracts columns of genes from supplementary tables. Genes are given as human symbols even where the study used another organism, and not in the table's order.

Column: 12967_2022_3398_MOESM2_ESM.xls-Table_S2_hypoxia_diffSig-Symbol
Caption: showed poor disease-free survival (DFS) compared to patients with a low score (P = 0.00**2**)  Additional file 2: Table S2. The DEGs between high- and low-hypoxia score groups
Genes (69): ADAMTS4 ADM ANGPTL4 AREG ATF3 BASP1 BCL3 BHLHE40 C11orf96 C2orf72 CCL2 CDKN1A CEBPD CLDN3 CLDN4 CSRNP1 DUSP5 EGR1 EGR3 ELF3 ERG ERVH48-1 FOS FOSB FOSL1 GADD45B GADD45G GDF15 ID1 IER2 IER3 IL6 ISG15 JUNB JUND KRT17 KRTAP13-2 LMNA MAFF MISP MSMB MT2A MYO6 NNMT NR4A1 NR4A3 NXPH4 ORM2 PCSK1N PHLDA2 PLA1A PPP1R15A PSCA RGS16 RHOB RND1 S100A2 S100P SCNN1G SELE SERPINE1 SERTAD1 SOCS3 TDRD1 TFF1 THBS1 TNFRSF12A VEGFA ZFP36

Column: 12967_2022_3398_MOESM4_ESM.xls-Table_S4_Immune_diffSig-Symbol
Caption: Furthermore, we determined the immune scores of **4**  Additional file 4: Table S4. The DEGs between high- and low-immune score groups
Genes (980): A2M ABCB1 ABCC4 ABI3 ABI3BP ACKR1 ACP3 ACSF2 ACSL4 ACSL5 ACTA2 ACTG2 ACVRL1 ADA2 ADAMDEC1 ADAMTS2 ADGRA2 ADGRE5 ADGRL4 ADM AEBP1 AGTR1 AHR AIF1 AKNA AKR1B1 ALDH1A1 ALOX5AP AMIGO2 ANGPTL2 ANKRD35 ANO7 ANP32E ANTXR1 ANXA2 ANXA6 AOAH AOC3 APBB1IP APOBEC3C APOBEC3G APOBR APOC1 APOE APOL1 APOL3 APOL6 AQP1 AREG ARHGAP25 ARHGAP30 ARHGAP4 ARHGAP45 ARHGAP9 ARHGDIB ARHGEF2 ARHGEF6 ARID5A ARL4C ARL4D ARPC1B ARRDC2 ASB2 ASPN ASS1 ATF3 ATP1B1 ATP2B4 AXL B2M B3GNT3 BATF BATF2 BCL2A1 BDH2 BEND4 BGN BHLHA15 BHLHE40 BIN2 BIRC3 BMP4 BST2 BTG2 BTK BTN3A1 BTN3A2 C11orf96 C16orf89 C1QA C1QB C1QC C1QTNF1 C1R C1S C1orf162 C1orf54 C3 C3AR1 C4A C4B C5AR1 C7 CACNA1D CADM3 CALHM2 CALHM6 CAPG CARD11 CASP1 CAV1 CAVIN1 CAVIN3 CCDC3 CCDC69 CCDC8 CCDC80 CCL17 CCL18 CCL19 CCL2 CCL20 CCL21 CCL22 CCL23 CCL3 CCL4 CCL4L2 CCL5 CCN1 CCN2 CCND2 CCR1 CCR2 CCR4 CCR5 CCR7 CD14 CD163 CD1C CD1D CD1E CD2 CD200 CD207 CD247 CD248 CD27 CD300A CD37 CD3D CD3E CD3G CD4 CD40 CD40LG CD48 CD5 CD52 CD53 CD6 CD69 CD7 CD74 CD79A CD79B CD83 CD86 CD8A CD93 CD96 CDH11 CDH3 CEACAM1 CEACAM6 CEBPB CEBPD CERK CERKL CES1 CFB CFD CFH CFI CFTR CH25H CHI3L1 CHI3L2 CHIT1 CHRDL1 CHRDL2 CHRNA2 CHST11 CHST15 CIITA CIMAP1B CLDN1 CLDN11 CLDN5 CLEC10A CLEC14A CLEC2B CLEC4A CLIC2 CLIC6 CLIP3 CLU CMKLR1 CMTM3 CNN1 CNN2 CNRIP1 CNTN1 COL10A1 COL14A1 COL15A1 COL16A1 COL17A1 COL18A1 COL1A1 COL1A2 COL3A1 COL4A1 COL4A2 COL5A1 COL5A2 COL6A1 COL6A2 COL6A3 COL8A1 COL8A2 COMP COPZ2 CORO1A COX7A1 CP CPA3 CPVL CPXM1 CPXM2 CRABP2 CRIP2 CRYAB CSDC2 CSF1 CSF1R CSF2RA CSF2RB CST1 CST7 CSTA CTF1 CTHRC1 CTLA4 CTSB CTSC CTSK CTSS CTSW CX3CL1 CXCL1 CXCL10 CXCL11 CXCL12 CXCL13 CXCL14 CXCL17 CXCL2 CXCL3 CXCL5 CXCL6 CXCL8 CXCL9 CXCR3 CXCR4 CXCR6 CYBA CYBB CYGB CYP24A1 CYP27A1 CYP4B1 CYTH4 CYTIP DACT3 DAPP1 DCN DDR2 DEFB1 DEPP1 DES DIO2 DKK1 DKK3 DNASE2B DOCK2 DOK2 DPT DPYD DPYSL2 DPYSL3 DRAM1 DUSP2 DUSP5 EBI3 ECM2 ECRG4 ECSCR EDN1 EDNRA EFEMP1 EFEMP2 EGR1 EGR2 EHBP1L1 EHD2 ELF4 ELK3 ELN EMILIN1 EMP3 ENG EPB41L2 EPHA2 EPHA3 EPSTI1 ERAP2 ETS1 ETS2 ETV7 EVI2A EVI2B F13A1 F2R FABP3 FAIM2 FAM167B FASN FBLN1 FBLN2 FBLN5 FBN1 FCER1A FCER1G FCGR2A FCGR3A FCMR FDCSP FERMT3 FEV FGD3 FGL2 FGR FHL1 FHL2 FIBIN FILIP1L FLI1 FLNA FLRT3 FMNL1 FN1 FOLR2 FOS FOSB FOXC1 FOXF1 FPR1 FPR3 FRZB FSCN1 FST FXYD5 FXYD6 FYB1 FYN FZD7 G0S2 GABRP GADD45A GADD45B GAL3ST4 GAS6 GATA3 GBP1 GBP2 GBP4 GBP5 GEM GGT5 GGTA1 GIMAP2 GIMAP4 GIMAP6 GIMAP7 GIMAP8 GJA1 GJA4 GJB1 GLIPR1 GLIS2 GLT8D2 GLYATL1 GMFG GNG11 GNG2 GPNMB GPR171 GPR183 GPR34 GPRC5A GPSM3 GPX2 GPX3 GPX8 GREB1 GSDMD GSN GSTA1 GSTP1 GYPC GZMA GZMB GZMH GZMK GZMM HAAO HAPLN3 HAVCR2 HCK HCLS1 HCST HEPH HEYL HGD HLA-A HLA-B HLA-DMA HLA-DOA HLA-DOB HLA-DPA1 HLA-DPB1 HLA-DQA1 HLA-DQA2 HLA-DQB1 HLA-DQB2 HLA-DRA HLA-DRB1 HLA-DRB5 HLA-E HLA-F HMOX1 HOPX HOXD9 HPN HSD11B1 HSPB6 HSPB7 HSPB8 HTRA1 HTRA3 ICAM1 ID1 ID3 ID4 IDO1 IER3 IER5 IFFO1 IFI16 IFI27 IFI27L2 IFI35 IFI44 IFI44L IFI6 IFIT1 IFIT2 IFIT3 IFITM1 IFITM2 IFITM3 IGFBP3 IGFBP4 IGFBP5 IGFBP6 IGFBP7 IGLL5 IGSF6 IKBKE IKZF3 IL10RA IL16 IL18 IL18BP IL1B IL24 IL27RA IL2RB IL2RG IL32 IL33 IL34 IL4I1 IL6 IL7R INHBA INMT INPP5D IRAG1 IRF1 IRF8 ISG15 ISLR ITGA5 ITGA7 ITGA8 ITGAL ITGAM ITGAX ITGB2 ITGB4 ITGB6 ITM2A JAK3 JAML JCHAIN JUNB KANK2 KCNJ8 KCNMB1 KCTD12 KCTD17 KIRREL1 KLF10 KLF2 KLK3 KLRB1 KRT13 KRT14 KRT15 KRT17 KRT23 KRT5 KRT7 LAIR1 LAMA4 LAMB1 LAMB3 LAMP3 LAMP5 LAPTM4B LAPTM5 LAYN LCK LCN2 LCP2 LEF1 LGALS1 LGALS2 LGALS3 LGALS3BP LGALS9 LHFPL6 LIF LILRB4 LIMD2 LIMS2 LMO2 LMOD1 LOXL1 LRG1 LRRC25 LRRC32 LSP1 LST1 LTB LTBP1 LTBP2 LTBP4 LTF LUM LXN LY6E LY86 LY96 LYZ MAN1A1 MAP1B MAP3K8 MAP4K1 MARVELD1 MATN2 MBOAT2 MCAM MCCC2 MCUB MEOX1 MET MFAP2 MFAP4 MFGE8 MFNG MGP MMP14 MMP2 MMP7 MMP9 MNDA MOXD1 MPEG1 MRC1 MRC2 MRGPRF MS4A1 MS4A4A MS4A6A MS4A7 MSC MSN MSRB3 MUC1 MUC13 MVP MX1 MXRA5 MXRA7 MXRA8 MYH11 MYL9 MYLK MYO1F MYOF NCF2 NCF4 NCKAP1L NCOA7 NEDD4L NES NEXN NFKBIZ NGFR NINJ2 NKG7 NLRC5 NLRP1 NNMT NPY NR2F1 NTN4 NUAK1 NXPH3 OAF OAS1 OGN OLFM4 OLFML1 OLFML2B OLFML3 OPTN OR2I1 OR51E2 ORM1 P2RY10 P2RY13 P2RY8 PADI2 PALD1 PALLD PAMR1 PAPLN PARVG PCED1B PCOLCE PCOLCE2 PCP4 PDCD1 PDE5A PDGFC PDGFRA PDGFRB PDLIM1 PDLIM4 PDLIM5 PDLIM7 PDPN PDZK1IP1 PECAM1 PGM5 PI16 PI3 PIGR PIK3CD PIM2 PLA2G2D PLAAT4 PLAU PLAUR PLBD1 PLCB2 PLEK PLEKHA2 PLEKHA4 PLEKHH1 PLEKHO1 PLEKHO2 PLK3 PLN PLP2 PLS3 PLSCR1 PLTP PLXND1 PMP22 PODN POSTN PPIC PPP1R14A PPP1R16B PPP1R18 PRDM1 PRELP PRF1 PROM1 PRRX1 PRRX2 PSMB10 PSMB8 PSMB9 PSTPIP1 PTAFR PTGDS PTGER2 PTGES PTGIS PTGS1 PTPN7 PTPRC PTPRN2 PYCARD QSOX1 RAB31 RAB32 RAB34 RAC2 RAMP2 RAMP3 RARG RARRES1 RARRES2 RASAL3 RASGRP2 RASL11A RASL12 RASSF2 RASSF4 RASSF5 RBM38 RBP1 RBP5 RBPMS RCAN2 RCN3 RCSD1 RDH11 RELB RENBP RFTN1 RGCC RGL1 RGS1 RGS16 RHOV RLN1 RNASE1 RNASE6 RND3 ROBO1 RPL39L RRAD RTP4 RUNX3 S100A14 S100A16 S100A2 S100A4 S100A6 S100A8 S100A9 S100B S100P S1PR4 SAA1 SAA2 SAMD9L SAMHD1 SAMSN1 SASH3 SCARA3 SCD SCGB3A1 SCNN1A SCUBE2 SDS SECTM1 SELE SELENOM SELL SELP SELPLG SERPINA1 SERPINB1 SERPINB9 SERPINE1 SERPINF1 SERPING1 SFRP1 SFRP2 SFRP4 SGCA SH2D2A SH3BP1 SH3KBP1 SIGLEC10 SIRPA SIRPG SIT1 SKAP1 SLA SLAMF6 SLAMF7 SLAMF8 SLC14A1 SLC15A3 SLC16A3 SLC24A3 SLC26A4 SLC29A1 SLC2A3 SLC34A2 SLC40A1 SLC43A3 SLC45A3 SLC5A1 SLC7A5 SLC7A7 SLCO2B1 SLFN11 SLPI SMARCD3 SMIM10 SNCG SNX7 SOCS1 SOCS3 SOD2 SPARC SPARCL1 SPI1 SPIB SPN SPNS2 SPOCK1 SPOCK2 SPOCK3 SPON1 SPP1 SPSB1 SRGN SRPX2 SSC5D ST6GALNAC4 STAB1 STAT1 STAT5A STEAP2 STEAP3 STEAP4 STING1 STK10 STOM STRA6 SULF1 SULF2 SUSD3 SYDE1 SYK SYNM SYNPO SYNPO2 SYT11 TAGAP TAGLN TAGLN2 TAMALIN TAP1 TBC1D10C TCEAL2 TCIRG1 TCN2 TGFB1 TGFB1I1 TGFBI TGFBR2 TGM2 TGM4 THBD THBS1 THBS2 THBS4 THEMIS2 THY1 TIMP1 TIMP2 TINAGL1 TIPE2 TLR2 TMC8 TMEFF2 TMEM119 TMEM121B TMEM176A TMEM176B TMEM200B TMEM273 TMEM51 TMSB4X TNC TNFAIP2 TNFAIP3 TNFRSF12A TNFRSF18 TNFRSF1B TNFRSF4 TNFSF13B TNS1 TNS4 TP63 TPM2 TPSAB1 TPSB2 TREM2 TRIM22 TRIM29 TRIP6 TRPM8 TRPV2 TSPAN2 TSPAN4 TSPAN7 TUBA1A TUBB6 TWIST2 TYMP TYROBP UBA7 UBD UBE2L6 UCP2 VAMP5 VAV1 VCAM1 VCAN VIM VNN2 VPREB3 VSIG4 VSIR VTCN1 VWA5A VWF WAS WFDC1 WFDC2 WIPF1 ZAP70 ZFP36 ZFP36L1 ZFP36L2 ZYX
